Gene lists read by software from the paper's tables and supplementary files (Rummagene). Names were converted to human gene symbols, whatever the organism studied; row order is not kept.

Genes (49): ACKR1, APOC2, BAG5, BMP4, CALML5, CALR, CBX3, CCDC80, CCL19, CCT4, CD24, CFD, CLEC3B, CORO1A, CORO1C, CRIP1, CXCL1, CXCL14, CYP27B1, EVL, FCGBP, FOLR2, GJB6, HCST, HSP90AB1, IGFBP7, IL1B, ISG15, KDELR2, LCE1B, LCN2, LDHB, MDH1, MFAP4, MGP, MMP3, MX1, NCOR2, PCNA, PDIA6, PLAC9, PTGDS, RPS27L, S100A12, S100A7A, SERPINB13, SOD2, SPP1, ZBTB4
Column: pone.0049865.s001.docx-0-Gene
Caption: primary melanomas. The top 50 differentially expressed genes (p<0.01) were used for further analysis (**Table S1**)  Top 50 genes differentially expressed between human non-metastatic and metastatic primary melanomas of the class comparison data set.(DOCX)  Click here for additional data file

Paper: PMC3498185
